Gene lists read by software from the paper's tables and supplementary files (Rummagene). Names were converted to human gene symbols, whatever the organism studied; row order is not kept.

Genes (6): HLA-G, RFWD3, MICA, HNF1B, FADS1, MAST2
Column: Table_1.doc-3-Related_gene; fonc-09-01492.nxml--Related_gene
Caption: (5p15.33, 6p21.32, 8q24.21, 9p21.3) met the criterion and showed pleiotropic associations with multiple cancers. **Supplementary Table 1**  Click here for additional data file

Paper: PMC6974684
